Source: Rummagene, which extracts columns of genes from supplementary tables. Genes are given as human symbols even where the study used another organism, and not in the table's order.

Genes (51): VEGFD, CCL18, CTSD, MMP19, FCER2, FN1, CD276, PDCD1LG2, LYVE1, MMP9, MARCO, HLA-DRB1, CD200R1, CLEC7A, IL4R, CTSA, IL1RN, CD274, PTPRC, TGFB1, VTCN1, ARG2, CCL13, EGF, MSR1, TGFB3, TGFB2, TNFSF12, CCL24, IRF4, IL10, VEGFC, WNT7B, FASLG, CTSB, VEGFB, CSF1R, IL1R2, CCL17, MMP14, MRC1, CCL20, VEGFA, ARG1, TNFSF8, CD14, CCL22, LY75, CD68, CCL4, CD163
Column: 401_2024_2719_MOESM2_ESM.xlsx-Supplementary_table_5-Unnamed_56

Genes (15): IQGAP2, CYP27A1, CCL13, GPNMB, LGALS3, SLC40A1, F13A1, SLC38A6, CD163, MRC1, SELENOP, CD163L1, IL10, PPARG, RNASE1
Column: 401_2024_2719_MOESM2_ESM.xlsx-Supplementary_table_5-Unnamed_57

Genes (30): IGSF6, ACY3, HPGDS, FCER1G, TBXAS1, SUSD3, RASAL3, CSF2RA, ALOX5AP, SUCNR1, ADAM28, SASH3, FYB1, SPN, CD84, CIITA, ADORA3, SELPLG, DHRS9, P2RY13, GPR34, CD33, TREM2, CPED1, SYK, LY86, C3, C1QB, LAPTM5, TLR7
Column: 401_2024_2719_MOESM2_ESM.xlsx-Supplementary_table_5-Unnamed_58

Genes (1644): TXNL1, XRN2, ARL6IP5, MIF, RPL35A, RBBP7, RPS3A, PAX5, PSMA1, RPL7, RSL24D1, PSMD4, BBX, MTMR14, YWHAZ, CYBB, DNAJC8, CGGBP1, RBM8A, HNRNPC, NPM1, RAB14, CHMP3, CD79B, TOMM22, ATP2A3, RBCK1, RAB11A, ACIN1, DDX46, TMF1, PDCD10, PRDX1, SLTM, WDFY4, CXCR5, ARHGAP24, VPREB3, CSDE1, RPLP2, FLOT2, UQCR11, NSD3, ITSN2, TUBB, SLC38A1, IRAG2, ARHGAP45, SEPTIN6, ODC1, HIGD2A, TUBB4B, ATP5F1E, ARHGEF2, CHMP4A, PDCD6IP, RELA, SSPN, CLTA, CIAO1, RPS13, PRPF31, CBX3, P2RX5, SPIB, PTDSS1, RPL7L1, TSC22D4, CAST, ARHGDIB, NSD1, SHKBP1, BBLN, TNFRSF14, SDHC, EWSR1, RPL36AL, UQCRC2, GNG7, MARK3, PFDN5, GPS2, DCTD, PSMB1, MBNL1, IMP3, AUP1, PRPF6, PHYKPL, DARS1, SELENOT, GCC2, PCNP, ATP6V1E1, CORO1B, PTPN7, RPL8, KDM4C, GTF2E2, USP16, IP6K2, MICOS10, BTLA, LSM10, RAB24, STX5, SELENOH, PSME1, RPS5, WBP11, H4C3, RGCC, EPSTI1, SMARCC1, TSTD1, S100A4, EGLN2, DEGS1, SRP9, RPL35, JUNB, TTC14, AK2, EGR1, WBP2, PCBP2, POU2AF1, LTA4H, MTCH1, TIMM10, UBAC2, NUTF2, TFAM, G3BP1, EID1, FCMR, WAS, ST13, MGMT, FUS, HMGA1, RPS7, RPSA, LPXN, KRAS, DDX3X, BCL2A1, CTDSP1, PARP8, RPS18, ALDOA, ECH1, RHOG, EIF3E, DUSP1, MS4A1, EPN1, SH3BGRL3, TRIM38, BASP1, RSRC1, RPS25, NOP53, AKIRIN2, PARVG, ENO1, GNAI2, PSMB10, MAP4, PLEKHO1, PIP4P1, CAPN1, FKBP8, SSBP4, NDUFA5, NKTR, VMP1, ARLN, C11orf58, CD81, TCP1, BLOC1S1, PLAAT4, GTF3A, PLEKHA7, CD74, UBC, RPS16, SERPINB9, PTP4A2, PNRC1, RPL9, HP1BP3, OSTF1, GGNBP2, SRPK2, ZC3H15, UBE2L3, KLF2, ROCK1, ATP5PB, CSK, MTSS1, WNK1, RELB, ADD1, RPS4X, RILPL2, RHBDF2, NFYC, CALHM6, HPCAL1, TRAPPC6A, SRI, EIF3D, NAAA, PTBP3, LY9, C19orf53, NSFL1C, MAP1LC3B, KTN1, VTI1A, IMPDH2, NCF1, NDUFB2, ZDHHC21, NGRN, DDT, NAA50, BIN1, RPL29, RNF213, FUNDC2, MIER1, RPL30, PHF11, NIPA2, TXNRD1, TES, BPTF, EPB41, PPP2R2A, RASGRP3, SRSF5, EIF3H, JMJD1C, RPL12, SNAP23, SETBP1, CD79A, IFNGR1, HLA-DOB, MAGOH, SLC44A2, SLU7, GPATCH8, CYBC1, MRFAP1L1, DOCK8, TUBA1A, RPS23, ACADM, ERAP2, ORAI2, HPS1, SDHAF2, LAT2, COX6B1, PGK1, CCND3, SMU1, PSMB3, EIF6, LAMTOR1, DEF6, CAMK2D, VIM, COX14, KDM5A, TNIP1, POLR1D, TMUB1, PPP2CA, NICOL1, CNPY3, B4GALT1, RTF2, RICTOR, CD37, TMEM14B, RPLP0, CCNL1, EIF4E, LTB, CPNE1, JPT1, CIB1, UQCRH, PPA2, DAXX, GNAI3, NSF, ARHGAP9, TBCA, EPC1, CCT8, CTSS, APOBEC3G, ZNF655, ELMO1, HSBP1, SMARCE1, UBL5, NDUFA10, SAP18, HNRNPU, MRPS34, ALKBH5, RAN, PSMC5, UBE3A, RBM4, SNW1, MTERF4, RPL24, IFITM2, STAG2, CFL1, SMDT1, ATP6V1F, ARPC5L, ATP5MG, CTNNB1, LRRFIP1, ATP6V1G1, GAPDH, MAPK1IP1L, USP34, STX12, PSMA5, MICOS13, ZEB2, LBR, TMX4, HCLS1, DDX5, PPP6C, ACP5, RPL22L1, CARD16, GABARAPL2, FKBP3, MRPS7, EIF4E2, RAP1A, CYRIB, ADAM28, YTHDC1, ZNF644, RPS3, HDAC1, CMTM6, STAU1, RAD21, PTPRC, SMIM7, AKR1B1, CD69, CNTRL, KPNB1, RPL23, ZYX, KRCC1, ARHGDIA, INO80E, EMD, POLR2G, BANF1, PPM1B, UQCR10, PPIG, TMPO, HNRNPDL, EEF1B2, NEMF, MAT2A, RPS26, GYPC, UCP2, MOB4, TMA7, POLR3GL, SRSF8, SAFB2, NDUFS7, SPOP, AIP, USP3, POU2F2, VPS37B, EIF3G, ACTR3, SNX10, PTPN1, PAIP2, RPL22, ELAVL1, IRF2, IER2, FAM107B, TERF2IP, IFI30, CHURC1, ADK, CD48, CAP1, BACH2, IFT25, RBM39, CASP8, SF3B2, IDS, RASGRP2, DAAM1, ASH1L, TRIR, EIF3K, TOX, GM2A, COPS9, PAPOLA, SCAF11, COTL1, PIK3IP1, SNX17, ARPC1B, MRPL4, ZNF148, BTF3, PPP1R18, LSM7, APOO, USP15, CAPZA1, SNX3, IMP4, HVCN1, CDK14, RACK1, MAF1, CRIP1, IKZF3, SYNGR2, RPS28, DAPP1, ARL14EP, HNRNPM, CD27, ETS1, BDP1, SENP6, KIF2A, CCT3, ASAH1, BANK1, POLR2C, KGD4, HSH2D, OTUB1, PKM, RBX1, HSF1, CCT4, DNAJC10, SNU13, TMBIM4, CELF1, RPL18, PAFAH1B1, WAPL, SLC25A1, VASP, FUBP1, SYPL1, PPP6R3, PCED1B, ZNF24, H2AZ1, PHB2, MRPS26, HNRNPA2B1, PAK2, RPL10, LARP7, MEA1, MBD4, INTS11, UTRN, HNRNPH3, PEBP1, EIF4A2, PPP4C, SOD1, RAD23B, RTCB, ADSS2, CCDC91, TENT2, SLC25A6, RNF10, SERPINB1, MCUB, CIRBP, SNX5, UBE2A, TMEM123, VCP, SON, NME3, CHCHD10, ADGRE5, NUB1, PIK3AP1, TRAPPC1, RPS12, ISG20, TRA2A, ATP2B1, C9orf78, USP9X, SNRPA, PTPN18, SERBP1, UBXN1, RCN2, NGDN, ZFAND6, ITPR1, DCXR, NECAP2, RPS11, PPP3R1, MRPL11, RPL18A, EIF5, HINT1, TAP1, R3HDM4, ARL6IP1, APEX1, TAPBP, BCL2, ZNF331, DDX39A, RPL19, LSM6, RRP7A, POLD4, PPP3CA, RESF1, RPL14, EVL, ARPC5, TAF7, DAP3, TOMM6, PUF60, BUD31, ATP5F1D, MYL6, COX8A, SUMF2, SRSF4, MRPL20, C1D, HDDC2, SSU72, FKBP5, RFX5, HEXA, ATP5MC2, STAP1, MAP3K1, CAPZB, VDAC1, FAU, ARPC4, ACTB, CSNK2B, RPL36A, PCF11, BCLAF1, RNF187, GGA2, PRELID3B, PDE7A, PIAS1, TNKS2, CHIC2, RAP1B, LSM2, BLOC1S2, PRDX6, ZFAND5, ETFB, FBL, HERPUD2, REST, SNX2, SHOC2, FAM13B, CCDC59, SLC25A36, DDX21, MTG1, EVI2B, EIF2AK2, CSNK1A1, MRPL43, SLC71A1, SET, VMA22, ATP5IF1, RPL7A, B2M, WDR83OS, UBE2I, SCP2, STK17A, AKAP13, TPT1, RNF19A, PGAM1, SCNM1, SF3A3, CHD2, TRA2B, SLC25A3, RNMT, ARHGAP4, TUT4, TSC22D3, COA4, TUBA1B, UBE2D2, FGD2, DGUOK, SP110, SNAPIN, PARP15, RSRP1, FMNL1, NIPBL, RNASEH2B, HHEX, SAMSN1, CDC37, PPIA, IDI1, NCKAP1L, RBM42, ELOB, ANKRD12, ZNF800, ARIH1, HNRNPF, CXXC5, POLR2J, LTAP1, AHNAK, CACYBP, SYNRG, NDUFB5, COX17, PRR13, CCDC12, SNRPD2, TWF2, KLF6, NFKB2, PRPF38B, MAP4K1, EIF1, PRDM2, COX4I1, CHD1, MRPL54, PTPN6, LBH, SRSF1, GPI, TMEM154, ARHGAP15, FCRL1, COX6A1, H3-3B, BAZ1A, TAOK3, ARHGAP30, BUB3, ACAP1, LCP1, PHF20, RB1, NOP58, ACTR2, RASSF1, OSER1, EPS15, ATP6V0C, IKZF1, RAD23A, SNRPN, CBLB, RPS2, PPP1R12A, POLR2B, MORF4L1, BCL7B, SF3B4, MAPRE2, TMEM131, PCGF5, SUMO2, BRK1, GRINA, RPL36, MPHOSPH8, PLEKHF2, TAF1D, POLR2E, CCT5, GTF2F1, LYSMD2, PLEKHA2, SELL, ATRX, SF3B1, VAMP5, CD86, PTMA, CYRIA, CTSA, CNOT2, SYNGR1, FOXP1, RPS14, SETD5, SEMA4D, KHDRBS1, BIRC3, RUBCNL, ZMAT2, NME2, NUDC, APBB1IP, IL2RG, RPS27A, CIITA, TSPO, STUB1, IST1, MAX, PSMB9, PSMB8, DCK, ATP5PO, PPCS, COPS5, PPP1R2, FLNA, SBDS, RSBN1L, SH3KBP1, MARCKSL1, SRSF10, NASP, EVI2A, SMARCB1, EIF3I, CHD7, SREBF2, SCAMP3, CASP4, MGAT5, LAMP1, SIT1, SSH2, FNBP1, RANBP1, HCST, S1PR4, UBE2G1, ARPC1A, FTH1, MRPL52, CALM3, PDS5A, LNPEP, NCR3, STAT6, RPS29, TTC1, RAC2, HSP90AB1, SINHCAF, MIEN1, ARID5B, SNRPD3, GPX4, IRF9, HNRNPUL1, RANGRF, EIF1B, BAZ2A, PABPC1, GTF3C6, PTPN22, TGOLN2, DEK, SHISA5, FCRLA, SNX6, TNFRSF13B, TBC1D5, LUC7L3, HBP1, LAMTOR4, SNRPF, RPA2, SEPHS2, ZNF207, SIK3, ZBTB38, SHMT2, CD99, SPSB3, IGBP1, HMGB1, CSRP1, G3BP2, LRBA, YWHAH, ID3, ARID4B, PTK2B, SEPTIN2, EBF1, METTL26, ECHS1, CAPG, CORO1A, PSMG2, LYPLA2, DUSP22, HNRNPA1, CD180, DHPS, VPS28, ACP1, SARAF, BIRC6, PDE4D, RPL6, NOSIP, HOPX, SYK, RBM17, RPL31, FDFT1, SRRM1, CCT7, LIMD2, PUM2, ELOF1, C1QBP, NUP58, RPL11, CD55, MLF2, RPL41, BNIP2, DUSP2, TLK1, RPS17, PPP2R1A, SEPTIN1, PDHB, METTL23, HADHA, EIF3L, DNAJA2, ATF6B, PRKAR1A, ADH5, GSTK1, METTL5, TTC17, TLR10, WIPF1, DRAP1, SNRPC, TBC1D10C, CNOT7, KMT2E, CHMP2A, CYTIP, SSB, SIGIRR, TPI1, GPBP1, PPP1R16B, PARP14, EIF4B, PDCD2, RSRC2, HMOX2, LGALS1, EML4, RPAIN, SCPEP1, ARGLU1, ARHGEF1, PSIP1, VDAC2, CNBP, UHMK1, POLE4, TSG101, JAK1, NBN, TNFRSF13C, VAPA, UQCRC1, BTG1, GIT2, SCIMP, OGFR, RPL34, RFTN1, NFKB1, ARF5, ANXA11, ZNF292, TMEM156, SRRM2, ANKHD1, CSNK1D, KDM2A, CEBPZ, CNN2, MOB3A, SMG1, NUDT21, BCAP31, HSPA9, STAG3, RBMX, MDH2, PPM1G, UXT, ATP5F1B, PHIP, CLNS1A, ADD3, STK4, ANKRD13A, TKT, DMXL1, RPS6, NIN, RPA3, PUM1, SSBP1, FAM3C, STX7, MRPS21, CCR7, SERTAD1, UBB, FXYD5, BTN3A2, BIN2, NAP1L1, APOBEC3C, YPEL3, ZFP36L2, RNF114, RSF1, SNRNP200, LPGAT1, RPS15A, HMGN1, HMGN3, C1GALT1, PRKD3, STMP1, RPL21, SMC6, COPS6, RPL32, UBE2V2, PPM1K, ARPC2, GMFG, SDHD, ARPC3, CCNG1, TPD52, RBFOX2, TAF15, MRPL33, FAAP20, MRPL42, PARP1, MEAF6, NUCKS1, MPG, RAB3GAP1, TMEM248, UBA2, STIM2, CD52, HSPA4, CD19, PWP1, PEA15, MDH1, MED10, PDLIM1, PDCD4, TNRC6B, HADHB, SF1, CLIC1, RPL4, RHOA, FAM32A, TRAF3IP3, CD96, SKAP2, DYNLRB1, SETD2, SHFL, DDAH2, CHPT1, SNRPE, HIKESHI, S100A10, CCDC32, EEF1G, CPSF6, CD24, MSN, EIF4A1, EXOSC1, SUMO3, MTPN, IRF1, STRAP, ST8SIA4, RAB5C, UQCRB, PNKP, NFE2L2, ARL2BP, SP100, CTSH, RNASEK, RIC3, HMGN2, SRSF2, DBNL, TOMM5, CD46, PNN, PSMF1, UBE2V1, LY6E, OXA1L, INPP5D, SECISBP2L, CWC15, XAF1, PRRC2C, HSPE1, OSBPL10, UBE2B, BZW1, CDC42SE2, SAMD9L, P2RY10, SKIL, CMTM7, MBP, LY86, BLK, ITPA, DCAF8, RIOK3, RPLP1, ATF7IP, DDX39B, PABPC4, MAP3K8, ACTG1, MEF2C, TBCB, IFI27L2, SH3BGRL, TMT1A, PACS1, LMBRD1, PPDPF, PRPF8, RALGPS2, SZRD1, PSMA7, RPS8, RABEP1, ANP32A, AFTPH, PRPF40A, PIKFYVE, EIF1AX, UBA1, LGALS9, CYLD, PMPCB, PLCG2, ITGB1, VOPP1, CIRSR, IFNGR2, VPS35, VPS29, USP10, NT5C3A, EEF2, SEC11A, GDI2, MX1, PRKDC, TINF2, LAMTOR5, SERINC1, ELOVL5, NUCLEOLIN, RPL28, RPL37, STK17B, COX6C, PPP1CC, ELOVL1, MICU2, EMB, C12orf57, CD2BP2, DECR1, PA2G4, YWHAQ, NDUFB9, STAT1, PYURF, OGA, SNRPG, ANKRD10, TUBA4A, TMEM134, ARF6, GMIP, LSP1, RHOF, PNISR, EPRS1, SPAG7, OSGEP, BTK, PRELID1, ANXA4, PNPLA8, ATP6V0D1, FCRL2, EIF5A, NDUFAF8, MRPS6, CRYBG1, RPL38, HNRNPR, RNASET2, PJA2, KIAA0040, FCGR2B, KYNU, TMEM219, SMIM14, SASH3, PDCD5, RPL10A, OAZ1, ANP32B, PKIG, FNTA, MYCBP2, RPL27, TXNIP, SKP1, SIPA1L1, SDCBP, BAX, DDX17, DDX24, CYCS, RPS21, HSPD1, AFF4, RAB7A, CYSLTR1, HECTD1, NONO, REL, PRP4K, TPR, RPL3, TMSB4X, UFC1, TMC6, SRSF11, TOMM7, CIAO2A, WARS1, CUTA, PPP3CC, PHF5A, ZNF721, PFDN1, DHX36, CIAO2B, SYTL1, POLR1H, COX7C, GRK6, NUDT4, ATM, OCIAD1, GNB2, EZR, BRD2, CNOT6L, SHARPIN, AP3B1, HNRNPL, ITGB7, RAB31, AFF3, MYL12A, TAX1BP1, RNPS1, CDC42SE1, SEPTIN9, HNRNPK, MYH9, CNPPD1, OOEP, CCDC85B, CD22, CMPK1, RBM23, BABAM1, UBE2N, N4BP2L2, CYTH1, THRAP3, HIF1A, STEAP1B, ITGB2, DNAJC19, AIM2, UVRAG, TRMT112, NDUFA13, SH3BP5, EIF2AK1, LYPLA1, PRKACB, DDX6, ANXA2, RPS24, IFT57, ZFR, BTF3L4, RPS19, UBE2L6, ADAR, ISG15, SAFB, CCDC90B, RPL13A, SMCHD1, SNX1, EIF3M, UBE2E1, SDR39U1, FYRD1, HMGN4, PRMT1, MRPL41, SYF2, ACAP2, ZNF22, NOL7, GET3, SMAP2, DUT, C11orf98, SMIM26, COQ10B, U2SURP, FAM204A, ERH, QRSL1, PPP1R15A, RASSF5, CCNDBP1, IQGAP1, PARP9, CNDP2, SELENOW, UBE2D3, MRPS18B, ZNG1B, PTPRCAP, WSB1, SS18L2, LAPTM5, SWAP70, HNRNPD, RPL17, EEF1D, MKRN1, DENR, AIMP1, ABI1, TBC1D22A, MEF2A, JUND, VAMP2, MYL12B, ANP32E, SOCS1, WASHC4, BAG6, DNPEP, COMMD6, THOC2, NR1H2, TAGAP, CLEC2B, CD83, CD44, ICAM3, NT5DC1, PPIH, XRCC6, SP140L, PPIL4, SLC2A3, SUN2, RABGGTB, ILF3, IFITM1, TRAPPC5, IAH1, TAP2, CYB5R3, MMP24OS, NCOA3, STARD7, HDAC9, ATP6V0E1, H3-3A, CD53, YBX1, ALG13, NACA, MACF1, TCEA1, ATIC, MZT2B, CCT2, PSMD13, RPL37A, CDC40, EIF4G2, SELENOF, ST3GAL1, MAT2B, CDC42, ARID1B, PLEKHJ1, RPL15, PPP1CA, NEK6, TMEM165, PHC3, APPL1, CLEC2D, DAZAP2, FXR1, HMGB2, RBM25, VPS51, LSM8, CHCHD2, TMEM9B, NCOR1, SMARCA2, IK, PPHLN1, TMEM243, FIS1, ARL6IP4, ANXA6, TMC8, DOCK10, SPPL2A, YWHAB, ARHGAP25, CALM2, RTRAF, RPS20, SPG21, MIS18BP1, CEP57, ANAPC16, TMEM160, RNF167, GSPT1, HNRNPA0, C22orf39, USP11, FBXO7, DENND4A, PNPLA2, RBIS, ZFP36L1, CALM1, FCRL5, HNRNPA3, CAPN2, EDF1, ACO2, FAM50A, NCF4, CHCHD7, KXD1, RPL27A, TPM3, SETX, SF3A1, XRCC5, WDR1, EIF2S3, HNRNPH1, PFDN2, TUT7, PCM1, SEPTIN7, THOC7, CCNI, LYL1, CSRNP1, RPS27, FAM174C, RCSD1, RSL1D1, GRB2, ARHGAP17, RHOH, FNBP4, ITGA4, DNAJB6, GRAMD1C, SNRPA1, TIAL1, GNG2, ATXN2L, SLBP, ABHD14B, DCAF7, RPS15, TLN1, ERP29, RPS9, TLE1, RAB1B, ANXA7, TANK, PTBP1, AATF, LSM14A, TCF12, PGLS, STRBP, SECISBP2, GPSM3, CNOT1, CYFIP2, MYO1G, PDCD6, SERPINB6, BRD4, PXK, ATF7IP2, PNKD, TFEB, DRAM2, STAT3, CEMIP2, UBA52, WTAP, TMEM109, BCCIP, SPI1, FIBP, APRT, DMAC1, CRLF3, COX5B, MZT2A, CDKN1B, TAGLN2, PHF1, AP2M1, PAN3, ATP5PD, PPP1R11, BCAS4, CCDC6, SFPQ, ZFAND3, PRKCB, EIF3F, CDC123, PLEKHG1, CD82, NSA2, RIPOR2, PSMD2, SCAMP2, CKLF, LRP10, NT5C, SUMO1, RGS19, CXCR4, MGST3, DYNLT1, APH1A, IMMT, PDAP1, DNAJB14, HSPA8, PNRC2, PHTF2, ISCU, LDHB, RPL5, TXN2, BOD1L1, ADRM1, SNX8, RNF138, NR4A2, DCTN2, DOCK2, EEF1A1, TRIM22, AP1B1, UPF2, CCDC107, TSPAN3, CAPZA2, TLE5, EMP3, REX1BD, MRPL38, RBM3, CLASRP, SNRPB, PRMT2, IFI16, RPL26, PTGES3, ITM2B, CELF2, MYO9B, SMARCA5, MOB1A, RNGTT, TMEM131L, VPS13C, SF3A2, RPL23A, ZCCHC7, GADD45GIP1, TNFAIP8, PHF3, EIF3A, RAB29, ELF1, CHLSN, GDI1, SP140, UNC119, FMC1, LYN, PCBP1, CPNE5, ZBTB20, CD47, PFN1, TGFBR2, SNRPD1, EIF4H, FLI1, LITAF, LUC7L2, TOMM20, IL16, RPP21, COMMD10, NEDD8, EAPP, TMSB10, CD40, RPL13, ANKRD44, CSTB, WASF2, CAMK1D, RPL39, NOP10
Column: 401_2024_2719_MOESM2_ESM.xlsx-Supplementary_table_5-Unnamed_59

Genes (426): NAP1L4, CDC25B, STK38, PTPN4, IFI16, PIK3R1, CYTIP, MATK, PLAAT4, IFITM2, ARMH1, EPS15, SRI, OGT, SLA, IL21R, LIMS1, GPR183, ATXN1, GZMK, FAM107B, VAMP5, GIMAP1, SELENOT, CCL4, ZFP36L2, BTG1, ZBTB20, EPSTI1, PER1, LRRC8D, ATP8A1, HMGB2, CD59, IGFL2, MRPL3, CRYBG1, MGAT4A, CD52, THEMIS, STOM, ZNF831, ADD3, FTH1, CASP6, IL6ST, ATP5MF, STING1, S100A6, LIME1, ELL2, GLIPR2, TMEM123, PDE4D, LAIR2, TANK, STAT4, PMAIP1, DNAJB14, DYNLL1, ETV6, LDLRAD4, COX17, TUBA4A, NHERF1, ARL4C, CHMP5, ELK3, CD48, RAB9A, CXCL13, BST2, CLASP1, FKBP1A, FKBP5, MSI2, CPSF6, LEF1, GIMAP5, LYAR, PDE3B, TBC1D4, PRKCB, ARGLU1, AOAH, PTPN11, ARID5B, AKAP13, GPRIN3, ZFP36, NCF1, TAGAP, KLRK1, RPS3, CTLA4, PPP2R5C, CNN2, TSPYL2, RPL27A, CLEC2B, NFATC2, CIRBP, EMP3, P2RY8, GRINA, TBXAS1, STMP1, FOXN2, TOX2, KLF2, LCP1, NUDT16, IRAG2, LGALS9, PNP, TSPO, SEM1, CLPP, TGIF1, SNX9, JARID2, VMP1, ARHGAP45, TNFRSF18, RALGAPA1, EPB41, PITPNC1, LEPROTL1, LY9, GRSF1, TENT5C, BTG2, METTL8, NCOA7, H2AZ1, EPC1, ERN1, RNF19A, SAMD3, CNIH1, TGFB1, GIMAP7, CCDC50, IL16, BCAP31, KAT6B, CD82, ZC3H7A, THADA, DNAJC15, GPR65, ELMO1, TNIK, GYG1, TPI1, PHTF2, BIRC3, CLNS1A, NFKBIA, MBP, ITPR1, ATM, EED, CFLAR, TRPS1, SEC11A, PARP8, TC2N, VIM, CCDC6, GLCCI1, EML4, DUSP4, ODF2L, VDAC1, OAZ1, CD4, IL7R, MYADM, TNFRSF25, DGKA, ANAPC16, CAMK2D, BIN2, PAM, LAMTOR5, GPX4, DNAJB1, TOX, YWHAQ, BRK1, PARVB, ABCC1, SMAP2, EDF1, SLAMF6, LMO4, ALDOA, RIPOR2, FOXO1, SCML4, SLC4A7, JUNB, N4BP2L2, MAGEH1, CNST, TGS1, CD8B, RAPGEF6, GZMM, CD69, IGFBP4, SQOR, FAM177A1, SMCO4, WASF2, CD40LG, ADAM10, NDUFC1, PRDX1, ROMO1, PDCD4, GRAP2, IL18R1, MT2A, ANXA1, COX8A, PPP1CC, PHACTR2, ATP11B, TNFRSF4, ARID5A, DECR1, CTNNB1, RNASET2, PEBP1, PLIN2, CD99, RNF125, NICOL1, CELF2, GIMAP4, SMCHD1, RBPJ, SYNE1, ABLIM1, PKM, IQGAP1, KLRG1, NCK2, NDFIP2, GAPDH, PAG1, BATF, GET3, EEIG1, TIPARP, MRPL57, FLNA, TMEM243, HBS1L, PTRHD1, IER2, SMS, GZMA, IFI44, HAUS1, KLRB1, CAMK4, ZEB1, PDE7B, CD200, PSMA6, RASA3, NPDC1, TIAM1, SLC9A9, RILPL2, CXCR4, NCF4, OXNAD1, RNF115, TRIM22, SFXN1, SAP18, POR, PAXX, SKP1, NIBAN1, NDUFV2, NMB, ISCU, CYBA, SMC4, GZMH, ETHE1, NCALD, WNK1, CDK6, GK, CPM, AHNAK, ATF7IP, MDFIC, STK17A, IFITM1, SPOCK2, DNPH1, IFI44L, PDCD1, SMYD3, VSIR, MAF, SOCS1, RHOH, CCDC167, HSPA12A, CORO1B, RAP1A, RASA1, RABGAP1L, VOPP1, GNG4, ITK, GOLPH3, TXNIP, ITM2C, UVRAG, CD96, SGK1, ALOX5AP, SOD1, NR3C1, ETV7, PIP4K2A, CD28, IFI6, GNG5, S100A11, FBLN7, ICA1, BNIP3L, ACADVL, SRGN, RAC1, DUSP2, IDS, MT1X, CTBS, S100A10, MX1, PIM2, ARRB2, ZMYM2, JUN, FBXO32, AP3S1, MICOS10, EMB, OAS1, TMEM167A, CUTA, FDFT1, NBN, FOSB, IQGAP2, TARS3, CD3D, TNFSF8, SELPLG, PTPN13, SESN3, PLEKHF1, TMPO, SESN1, FABP5, AKNA, SMARCA2, TNFAIP8, ECH1, LHFPL6, RPS26, CH25H, MTHFD2, TMEM258, RPL23A, UTRN, DUSP1, SUN2, CITED2, CAPN7, AGFG1, CDC42EP3, TYMP, SYPL1, RPS29, ITM2A, HIPK2, CDC42SE2, RORA, CD44, C12orf75, CST7, PTPN1, MCUB, INPP4B, CTSB, BTLA, UBL5, SEC11C, ANXA2, TSHZ2, PELI1, CD226, BBLN, CLDND1, HIF1A, BCL11B, FYB1, NDFIP1, MT1E, BTG3, NDUFB1, DYNLRB1, ADI1, DR1
Column: 401_2024_2719_MOESM2_ESM.xlsx-Supplementary_table_5-Unnamed_60

Genes (794): MAGT1, RAD23B, APPL1, TMEM154, RCSD1, SNRPA1, USP14, MPLKIP, PPP1R11, RPL41, CD24, IL4R, LSM6, RBM17, GNG2, CCND3, WAS, MRPL47, ZFP36L2, CNOT7, PAFAH1B1, LBR, BANF1, NT5C, NSUN2, ATP6AP1, PHB2, ZNF655, DR1, COPS3, TUT4, CD37, TLE1, TIMM10, TOMM20, TIMM17B, PPP4R3B, U2SURP, NUCLEOLIN, RNPS1, COPB1, RNF167, REL, CALCOCO2, RBL2, RPL18, RPL35, TNPO1, CCT3, SNX29, MDM4, RPL26, PRCP, SSH2, RPS3, RPL6, LSM7, HSD17B4, ICAM3, ADD1, RPL17, ARL6IP1, EIF3H, ZFR, MORF4L1, C11orf24, PNISR, PCBP2, STX5, NSA2, OLA1, NDUFA12, BSDC1, TPT1, ARL5A, HNRNPA0, ACSS1, RPS23, RPSA, TMEM14C, RPL5, CD79B, LSM8, CYC1, PTPRK, RPL11, EIF1AX, RPS25, SRSF11, TSC22D3, CALM1, DDX3X, MKRN1, FNBP4, ASAH1, RPS18, ELOVL5, TOP2B, CNOT2, ARID4B, CHMP7, RPS16, LAMTOR5, RPL19, MRPL38, SRP9, RPS6, PSMD13, CD55, NKAP, CCT2, TXNIP, TPD52, POMP, CHIC2, CD19, TRAF3, RPS28, USP12, FUS, FAM177B, RPL21, CHLSN, NDUFB10, ZNF24, CCT5, CEP350, CAMK2D, TMBIM4, PLEKHA1, RPL15, TUT7, IFNGR2, YJU2B, ANKRD12, POLR1H, MRPS12, GID8, SDHD, NEDD8, ZNF800, CXCR5, BNIP2, CD200, DRAM2, SRSF10, TRA2A, RPL37, VRK1, PACS1, RPL32, DUSP1, RNASE6, ECHDC1, AIMP1, HMGB1, YTHDF2, EIF3E, MRPS15, COPB2, TRIM56, R3HDM4, MRPL33, RALGPS2, CD72, RPS20, BTLA, PRR13, FOS, RTCB, PRRC2C, GGNBP2, CCS, PHF5A, ZNF430, EIF4E, MARCKSL1, EIF4A2, DDIT4, ACP1, AK2, RPL13A, LSM14A, RPS2, RPL36, ARFGAP2, BTG2, RELB, NIBAN3, ARRDC2, CA5B, ANP32A, ECH1, CWC15, TBC1D10C, RO60, POLR2A, NOP53, RASA2, P2RX1, ATP6V1G1, PNPLA2, P2RX5, MZT2A, PDE4B, STRBP, HNRNPDL, PSMB5, CD69, ENSA, BCL7B, ORMDL1, LIMD2, DPY30, CCDC69, ZNF611, ADH5, CYB5R3, PPIH, PABPC1, GPSM3, EIF4H, CD83, PFKL, FLOT2, PAPOLA, PLEKHA2, DARS1, HMGN1, SAFB, STAG3, DYNLRB1, METTL5, KIF5B, PKN2, RPL30, RAB2A, FXYD5, RAB11B, CAPZA2, TOMM7, FYRD1, COMMD7, PDCD4, CD81, STMP1, EIF2S3, SSBP2, WDR33, SF1, ZNF318, SDHAF2, PMPCB, RPS11, ATF7IP, TMUB2, ITGA4, TMEM256, RPL7L1, COX4I1, RECQL, TUBA4A, CIRBP, FAM107B, EIF3I, RPL12, LTA4H, FTH1, SMDT1, TSPAN3, FIBP, FCRL1, ATG3, RPL3, HNRNPH3, CLTA, RAD23A, SF3A2, BANK1, RPL39, C1orf52, RBM25, SERBP1, RPA3, FNBP1, YBX3, PPIG, SPINT2, ATP5IF1, YY1, VAMP2, AKR1B1, TRIR, HP1BP3, EPC1, RPL37A, SGSM3, ATP1B3, CLINT1, MTG1, TNFAIP8, TFG, RAB11A, PHF20, JAK1, SERTAD1, NCF4, TMEM243, LAMP1, PBRM1, RPL7, SF3B6, SHISAL2A, WIPI2, SRPK2, SERINC3, SNRPB, RPS27A, PARL, PCF11, DNAJB6, IKZF1, EWSR1, COG5, SF3A1, CLEC17A, UBE2E1, SRSF5, MIEN1, RAB8A, GPCPD1, HMGN2, MKKS, BOD1L1, APOO, RBBP6, CPSF7, UBA2, EPN1, BIRC3, MRPL43, CDC42SE2, RPL4, POLD4, ASCC2, SCAPER, PEAK1, SMARCA2, ABT1, TNRC6B, RTF2, PDXDC1, VPS26A, ARID4A, CTSS, MIF, TPR, ZBTB10, H4C3, TOX4, RPL7A, ST13, KLF2, SNX17, FIS1, JUNB, ORMDL2, CNST, RBM4B, VAV3, PTBP1, GALNT2, TNFRSF13C, CDKN1B, EEF2, RHOH, CYTIP, ARIH2, SEPTIN2, MTPN, WASHC4, CKLF, SESN1, SECISBP2L, NASP, RPL22, RABGGTB, MSL3, RPL24, AFF4, EMD, STK17A, PIN1, PRP4K, PRMT1, CDC42SE1, MED4, PPM1B, RPL28, RSL24D1, PPCS, RSU1, HNRNPM, CREB1, PPP3CC, NAA10, VCP, RPL27A, PHC3, EEF1G, PPP1R2, CAP1, DCTN3, SSBP1, LMBRD1, FKBP1A, GAB1, GMFG, ARHGAP15, C1QBP, TIAL1, NRBF2, TTC14, PSIP1, SNX2, SLC2A3, ANXA6, GNL3, HOOK3, HNRNPH2, IER2, PHTF2, DDX17, COA3, ETNK1, PIK3IP1, CD2BP2, RPL8, EIF3K, HERPUD2, LAPTM5, RBM23, RBM3, SEM1, PLEKHG1, ILF2, NFKB2, CAMTA1, PAIP1, SF3B4, BUD31, N4BP2L2, RPL18A, RAB4A, PAX5, RPL35A, COA1, SSB, UTP18, CSNK2B, VPS37B, RPL34, GOLT1B, PSMA7, NUMB, RPS15A, STAG2, ZCCHC7, PLPBP, FAF1, ATG101, MRPL52, OTUB1, NONO, MAML2, EML4, ANKRD44, LAMTOR1, GNG7, CEBPZ, EPRS1, DOCK8, CLNS1A, RSF1, DAP3, CCDC32, SYF2, ST3GAL1, ZFAND6, TRIM44, GLO1, FCMR, BLOC1S2, RPS8, MRPS35, USP16, CCDC97, RSRP1, RAB24, MAX, HNRNPAB, CXCR4, BACH2, NCSTN, FAM3C, RPS5, SYNCRIP, NCK2, CD52, EIF3L, TNIP1, HSD17B11, MAF1, PYCR2, RPAIN, PTPRCAP, PARP1, ACAP2, PTMA, PRKCSH, WTAP, CCNI, FOXP1, MRPS16, GPBP1, SON, H1-2, ZNF331, AFF3, YWHAE, MTERF4, ORAI2, RPS7, RSRC1, TMEM131L, BUB3, RPL9, ETFRF1, SUN2, GUCD1, ZC3HAV1, SFPQ, CGGBP1, HNRNPA3, RFC1, SMARCC1, SNRPD3, SYVN1, WAC, ICAM2, BECN1, SNRNP200, UBA52, RPS26, ATRX, TAGAP, ZFP36L1, CCAR1, DEF6, RPS12, LBH, NACA, PDCD5, SYS1, OSTF1, YBX1, CEMIP2, TCL1A, CNBP, SZRD1, CCDC12, THOC1, UBE2I, CD79A, NDUFA13, TLK1, MRPS7, GPS2, RPL13, TAF3, CXXC5, CPNE1, H1-4, ANAPC16, RPA2, ARHGAP4, HNRNPK, PPP1R7, SIVA1, TMEM109, RNF187, ATP6V0C, ZNF207, FPGS, HNRNPL, GTF2B, GPR132, PPDPF, NSMCE1, NFKBID, GADD45B, SPOP, CCT7, SIAH2, PTPN6, RPL31, CAPZA1, LTB, UBXN1, RTF1, CHPT1, HNRNPD, SYNRG, RPL10A, CYB5A, EEF1D, NR4A1, TXNRD1, SMU1, MCTP2, FCER2, VDAC3, PNN, RPL22L1, IFNAR1, FGD2, TMEM134, RPS19, BCLAF1, CDC37, DIDO1, CNN2, PNKD, CALHM6, SNN, RBM4, PRNP, ADK, FLI1, TINF2, PPP4R3A, RAB7A, IRF2, SMAP2, ZDHHC6, MRPL40, GDI2, RPL10, RPL38, ARHGEF1, UVRAG, ADAR, MED6, ELF2, ARIH1, EEF1A1, COX16, LAMTOR4, RSL1D1, SF3B2, CCR7, TCERG1, STAT3, BAZ2A, DGUOK, ATP5F1D, TAF1D, PLEKHJ1, DHPS, RPS4X, ARHGDIB, RBM38, EIF1, GNAS, DNAJA2, DUSP2, BTF3L4, CSNK1G3, RPS9, UBE2B, NFX1, AP1B1, CENPC, HADHB, CNOT4, MRPL54, RPLP2, ZBTB16, CYBC1, USP34, MAP3K8, APH1A, STK17B, SDHC, ZMYM2, UQCRC1, ARF6, ADA2, EEF1B2, SMCHD1, EIF3A, KHDRBS1, CMPK1, SIPA1, RPS3A, AP3B1, RGS19, RPS17, FKBP5, KMT2E, EGLN2, AKIRIN2, BCAS2, HIP1R, SHISA5, FRA10AC1, PNRC1, MRPL3, RACK1, FBL, RPS27, SECISBP2, DDX21, NSD3, VPS4A, CCNH, ZRANB2, PIGT, EIF1B, IL16, IRF8, CSNK2A1, YME1L1, SCFD1, SEC23B, SLC38A1, SERP1, SP100, TRAPPC5, MICU2, SREK1, PRPF6, TMSB10, CD74, COPS5, KDM4C, SKIC3, PTK2B, LIPA, C9orf72, BABAM1, LSM2, SARAF, BTG1, FBXO7, RPLP0, RPS21, SLU7, COL19A1, PJA2, PFDN5, PPP1R10, THOC2, YWHAQ, WDR45, SHMT2, RAB14, NSD1, TCP1, FAU, RPL29, SKP1, G3BP1, PHF20L1, PPP1CC, LYN, AMZ2, TSPYL1, XRCC6, MRPL22, POLR3GL, CLTC, PPP2CA, RPS13, SP140L, NDUFV3, RPS15, HVCN1, SNU13, ZNF22, STAU1, NR4A2, ELP2, NR1H2
Column: 401_2024_2719_MOESM2_ESM.xlsx-Supplementary_table_5-Unnamed_61

Genes (180): SDC1, HMCES, TMEM107, ERN1, TECR, P2RX1, PTCH2, SPATS2, TVP23C, ANKRD37, HMGB3, HDLBP, PLD3, DERL1, SSR3, KDELR1, SLC38A5, CLIC4, LMAN1, CHST2, H1-2, MSI2, H1-10, ALDH1L2, PYCR1, CREB3L2, RAB30, TXNDC5, DPEP1, CLPTM1L, PRDX4, GALNT2, NSMCE2, TSHR, SEC24A, RAPGEF1, MEI1, TXNDC11, AQP3, EHMT1, SCNN1B, CITED2, FNDC3B, SAR1B, SLC44A1, SEC11C, OSTC, GMDS, NUCB2, ELL2, ARF4, CD38, SMPDL3B, RGS1, ATXN1, MAN1A1, DNAAF1, PDXK, IGF1, QPCT, EIF2AK3, PPIB, JCHAIN, CD63, SEL1L, NANS, SOCS3, PDIA4, AFF1, DNAJB9, SPAG4, ZNF215, CALU, CRELD2, ST6GAL1, CROCC, HERPUD1, FAM174A, SELENOK, TXNDC15, PELI1, KRTCAP2, HSPA5, CASP3, SEC61A1, SRM, CAV1, JSRP1, RABAC1, KCNN3, SPCS3, TMEM208, SELENOS, PIM2, GLCCI1, PIM1, SSR4, ICAM2, LAX1, PRDX2, MANEA, PIK3CG, MEF2B, JUN, MANF, TNFRSF17, HSD17B8, GMPPB, PRPSAP2, ERLEC1, FNDC3A, TOP6BL, XBP1, SLAMF7, ARSA, BSCL2, ACOXL, MYO1D, LMAN2, TMEM258, RPN1, GSTP1, DNAJC1, RPN2, TEX14, SEC14L1, TMEM59, HM13, CHAC1, CEP128, MDM2, SEC24D, SPCS2, DERL3, FKBP2, ZBP1, TPST2, UAP1, TNFAIP3, HSP90B1, CADM1, TMED10, BCL2L11, BTG2, MCEE, TRAM2, FBXW7, PRDM1, GAB1, TRIB1, PLPP5, ANKRD28, ITGA6, NFKBIA, IL21R, MZB1, ACADVL, KDELR2, MYDGF, FKBP11, CD59, ESR1, OSBPL3, SRPRB, CCPG1, RRBP1, SDF2L1, SELENOM, B9D1, PDIA6, WIPI1, CPEB4, ALG5, NEDD9, SIL1, CHPF, TENT5C, CIBAR2, MBNL2, PDK1
Column: 401_2024_2719_MOESM2_ESM.xlsx-Supplementary_table_5-Unnamed_62

Genes (229): RPL7, RPS3, RPL5, TIMP1, RPS28, BCL2, RPL11, TXK, PFDN5, RAPGEF6, RPS19, SELL, RPS27A, DUSP1, RPL39, GSTK1, R3HDM4, TSC22D3, SOCS3, RPL24, FXYD5, RPL41, SPOCK2, RPL18A, RPS8, CD55, RBMS1, TC2N, MAL, S100A10, RPS20, RPS13, LTB, ZC3HAV1, RPL4, GIMAP7, UPP1, RPS15A, PLP2, RPL7A, RPL9, MAML2, EIF4B, RPL15, EEF1A1, RBFOX2, S1PR1, RPS2, ERN1, RPL13A, JUN, EEF1D, SERINC5, SOCS1, FOSB, CYTH1, GIMAP1, RPS29, LEPROTL1, TOMM20, RPL38, EEF1B2, CD40LG, ANXA1, NOSIP, FAU, RPL37, UBA52, RPL36, ANK3, PRMT2, RPL27, RPL35, LDHB, PRKCA, AHNAK, ABLIM1, MGAT4A, RPLP1, RPL19, TRADD, FOS, DNAJB1, SOD2, SORL1, EIF3E, SARAF, EIF2S3, RSL1D1, KLF6, RPL23A, EEF1G, RPL26, TXNIP, CCR7, RPSA, CD5, SH3BP5, BTG2, PBXIP1, SF1, RASGRP2, TPT1, RPL10, VSIR, RORA, ZFP36L2, DDIT4, SLC2A3, IL7R, NACA, RASA3, RPL8, ITK, RNASET2, EMP3, RPS23, TTC39C, NOP53, TMEM123, TCF7, TRAPPC6A, TESPA1, RPL34, SMCHD1, RPS4X, RPS14, ATP1A1, CD4, ARHGAP15, RACK1, ATM, RPL13, RPL10A, FKBP11, CDC14A, LDLRAP1, RPL32, CD48, RPL36A, ADD3, GIMAP5, RPL18, SERP1, RGCC, RPL17, ICAM2, PPP1R15A, RPL29, RPL35A, KLRB1, RPL28, EIF3L, RPS15, KLF3, RPL6, THEM4, PLSCR3, KLF2, RCAN3, GPR183, RPL27A, TOMM7, RPLP2, PLAC8, TNFSF8, RPS18, CDC25B, BTG1, STK38, TOB1, RPS9, PTGER4, RPL31, RPL37A, APOO, RPS25, RPL21, RPLP0, BACH2, EEF2, PER1, RPS21, PXN, LEF1, ALKBH7, CAMK4, JUNB, TNFRSF25, PASK, RPS7, VIM, PTGER2, CITED2, ATP2B1, RPS3A, S100A11, RPL14, CD69, S1PR4, MCUB, FTH1, BIRC3, RIPOR2, IKZF1, NCF1, NDFIP1, RPS16, PIM1, P2RY8, PABPC1, SYPL1, FOXP1, RPS12, PIK3IP1, RPL30, CRYBG1, FLT3LG, AQP3, RPL22, RPS5, FBL, TLE5, RPS6, RPS27, DGKA, RPL3, TNFAIP8, RPL12
Column: 401_2024_2719_MOESM2_ESM.xlsx-Supplementary_table_5-Unnamed_63

Genes (376): SDF4, BANF1, ALOX5AP, GNLY, ANTKMT, CCL3, NT5C, TGFB1, FASLG, CTSD, MGAT1, AUTS2, RAP1B, TMX4, NCR3, SKIL, SRGN, XBP1, PDCD4, LNPEP, KLRF1, TPST2, PDE4A, ZFP36, MAFF, AOAH, IL16, SLC1A5, PARP8, EIF3G, CARD11, PSMB10, ID2, SLC38A1, NFKB1, ITCH, SIPA1, PLAC8, KLRC2, SYTL3, MMP24OS, YES1, C1orf21, SCP2, CD160, CST7, CDC42SE1, NDUFV1, ELF2, KLRC1, H3-3B, SOCS1, GATAD2A, TLE1, ITM2C, TYROBP, TRAPPC10, PRKX, MAPRE2, ACTN4, HSH2D, TCIRG1, LAT2, PRDX5, GSTP1, SH3BP5, NR4A2, CEMIP2, NR4A1, CASP4, XPA, INPP5D, ELL2, CD247, MATK, MCTP2, TFDP2, PTPN12, IER5, LPP, STAT4, LYN, SEC14L1, SERTAD1, COMMD7, PRF1, VAV3, TAPBP, PLEK, GLUL, ZNF800, KLF13, ABI3, PTPN18, PILRB, YPEL3, NFKBIA, LAMP1, GIMAP6, PAXX, AGO2, HCST, PIK3AP1, GABARAPL1, RFTN1, RPUSD3, MYDGF, FGFBP2, IFITM3, DHRS7, BHLHE40, CTDSP1, GPATCH8, ZFAND3, EGR1, CD38, HOPX, NCAM1, AREG, H1-4, BTG1, TMIGD2, NFKBIB, APOBEC3G, ZBTB16, SIRT2, SACM1L, IER2, ERN1, PKN1, GZMA, ABHD17A, ATP6V0C, SELPLG, RBMS1, SCLT1, AGTRAP, EOMES, ERGIC1, PRELID1, ZFAND5, FGR, SPN, ICAM2, SASH3, IGF2R, CAPG, CLASP1, CD63, NDUFB2, CDKN2D, PPP2R2B, IL12RB2, LPGAT1, JUND, TES, ITGB2, TXK, GPR65, DSTN, IFITM1, ADAM8, PRMT2, NCR1, PTPRE, SUN2, RALGAPA1, CCL5, RASA2, FCER1G, CAPN12, FLOT1, RAB24, XCL1, NHERF1, UTRN, SAMD3, CDK17, CCDC69, FKBP2, PTPN4, SEPTIN7, BPTF, KLRD1, PYHIN1, PTGDR, MBP, TNFRSF18, SPON2, CHST12, FNDC3B, SORL1, PLEKHA2, STK17A, TNFRSF1A, STUB1, RANBP2, H3-3A, GZMM, HSPA5, BZW1, NXT1, GNPTAB, CMIP, NFKBIZ, HNRNPUL1, CD55, B4GALT1, TTC38, ARL4C, RIN3, PRKACB, DPYD, GFOD1, TLE4, IL2RB, CLEC2B, RHOC, KIR2DL4, GMCL1, TAPBPL, PXN, CTSW, ZFP36L2, RAB37, MAPK1, FOS, EIF5A, LAIR1, CXXC5, PDIA3, SLC44A2, TBX21, ASAH1, JAK1, DDIT4, P4HB, HSP90B1, CYBA, HMGN3, PPP3CA, PNRC1, FLI1, ITGAL, MAP2K2, RNF125, CYRIB, CMC1, SCML4, ABCB1, NARF, APMAP, UBB, RGS19, CD69, GZMH, ARHGAP9, ADD1, CD300A, CCS, FOSB, FCRL6, JUNB, BEX4, MPG, BTG2, GADD45B, UFC1, RUNX3, MVD, DIP2A, BIN2, DNM2, CHMP1B, PITPNC1, RNF166, NDUFB7, NKG7, H2AJ, ABLIM1, PCMTD1, HIPK2, ARFGAP3, SYTL1, TSEN54, REL, IFNGR1, RNF130, CFLAR, CCNH, CCND3, NFE2L2, RSRP1, VPS37B, GLIPR1, XCL2, ATP8B4, SSH2, ACAA2, NDUFS8, HELZ, ADGRG1, KLRK1, LPCAT1, CLDND1, STARD3NL, GLIPR2, TMEM141, ZAP70, FLNA, CEBPD, CD244, AKNA, DUSP1, DUSP2, SYK, CANX, CCL4, TRA2A, OSTF1, STK10, DCAF5, CPNE1, ADGRE5, JUN, NLRC3, PPP1R15A, MPST, LMO4, STOM, SLA2, FCGR3A, LCP1, KLRC3, PLEKHF1, SQSTM1, SET, LITAF, SH2D1B, MAP3K8, PTGER2, DOK2, JAZF1, G6PD, EFHD2, PIK3R1, IGFBP7, RBM38, C1orf162, MYO1F, GZMB, GNG2, CEBPB, CALM1, CHD9, TAGLN2, TLN1, IRF1, ZNF331, ARPC5L, ZEB2, SLC16A3, CD7, PLCG2, CLIC3, RBM39, KLRB1, IFITM2, RASSF1, PHYKPL, IFRD1, SYNE1, UBE2F, SYAP1, FOSL2, SERPINB6
Column: 401_2024_2719_MOESM2_ESM.xlsx-Supplementary_table_5-Unnamed_64

Genes (142): LY9, IRF1, NLRP6, C1R, SH2D1A, KLRD1, IFIH1, CD180, TLR6, ANXA1, FYRD1, SERPING1, MX2, OAS3, OTUD4, LILRA2, CFH, SIGLEC10, SLC15A3, MX1, IFITM3, SLC15A4, KLRC1, KLRK1, CSF1R, RIGI, LILRA4, PSTPIP1, LY86, C1QB, SAMHD1, IL34, SLAMF1, APOBEC3G, S100A9, TLR8, CYLD, CR2, JAK3, OPTN, ZNFX1, CFI, TLR1, CARD9, IFIT2, BTK, CR1, IFI35, PLD4, SLAMF6, CSF1, SH2D1B, ARID5A, ITGAM, NSUN2, PARP14, AIM2, ATP1B1, HCK, C1QA, POLR3E, IRF5, IFITM1, MR1, NOD2, OAS1, GZMM, HMGN1, TLR9, ZBP1, NMI, TMEM106A, S100A8, LY96, LILRA5, IFI16, APOBEC3C, CD209, CD14, MYD88, CLEC4E, RSAD2, NLRC4, C4A, FCN1, MPEG1, OAS2, TLR10, KLRG1, IFIT1, PYCARD, CX3CR1, ZNF683, C1S, CD6, MKRN1, JAK2, PRDM1, OASL, PIK3CD, CFP, TLR2, NLRP3, SYK, CD1D, MEFV, CD244, RNF187, DDX60, TIPE2, FCER1G, HAVCR2, CLEC7A, METTL3, VSIG4, CD84, NLRP1, TLR7, AXL, CFB, FGR, IFIT3, TLR4, C3, C1QC, IFIT5, CLEC10A, IFITM2, BST2, ARHGEF2, FCGR1A, TUBA4A, TLR3, APOBEC3D, SLAMF7, APOBEC3H, NLRC5, CARD8, IFI27, GTF2H3, CLEC4A, LYN
Column: 401_2024_2719_MOESM2_ESM.xlsx-Supplementary_table_5-Unnamed_65

Paper: PMC10973076 (part 5 of 6)
